Paper: PMC11114212
Gene lists read by software from the paper's tables and supplementary files (Rummagene). Names were converted to human gene symbols, whatever the organism studied; row order is not kept.

Column: JCMM-28-e18400-s001.xlsx-Control-GN
Genes (203): ACTN1, AGR2, AHNAK, AKR1A1, ALDH18A1, ALDOA, ALYREF, ANP32A, ANP32E, ANXA2, ANXA5, AP2B1, ARCN1, ARF4, ARG1, ARPC2, ARPC3, ARPC4, ATP5F1A, ATP5F1B, ATP6V1E1, AZGP1, BLOC1S3, C4B, CAND1, CAPNS1, CASP14, CCT4, CCT7, CDC42, CKB, CKMT1A, CLTC, CNPY2, COL6A1, COPB1, COPB2, COPG1, CORO1A, CPA4, CPS1, CSTA, CTNND1, CTSD, DCD, DDX39B, DDX3X, DHX9, DNAJB11, DSC1, DSG1, DSP, DYNC1H1, EEF1G, EEF2, EIF2S1, EIF3E, EIF3M, EIF4B, EIF5AL1, ETFA, FABP5, FAU, FBL, FLG2, FSCN1, GAPDH, GDI1, GFAP, GFPT1, GNAI1, GPI, GSN, H2AC20, H2AC21, H2AZ2, H2BC18, H3C1, H3C15, H4C1, HBA1, HBB, HMGB1, HNRNPA1, HNRNPA2B1, HNRNPA3, HNRNPAB, HNRNPF, HNRNPL, HNRNPU, HNRNPUL1, HRNR, HSP90AA1, HSP90AB1, HSP90B1, HSPA5, HSPA8, HSPA9, HSPD1, HSPE1, HSPG2, IDH1, IPO5, JUP, KRT1, KRT10, KRT14, KRT16, KRT2, KRT25, KRT33A, KRT5, KRT6A, KRT6B, KRT7, KRT74, KRT77, KRT78, KRT80, KRT86, KRT9, LCN1, LCP1, LDHB, LONP1, LSM5, LUM, LYZ, MACROH2A1, MCCC1, MDH2, MIF, MSN, MYH11, MYH9, MYL6, MYL9, NDUFS3, NDUFV1, NIPSNAP2, NUCLEOLIN, OGN, PC, PCCA, PDIA3, PGAM1, PHB2, PIP, PKM, PLEC, PPA1, PPP1CB, PRDX5, PSMA6, PSMB1, PSMD2, PSME1, PTBP1, PTP4A2, PYGL, RACK1, RAP1B, RHOA, RHOC, RPL15, RPL9, RPN2, RPS10, RPS15, RPS16, RPS2, RPS27A, RPS3, RPS7, RWDD1, S100A7, S100A9, SDHA, SEC23A, SERPINB12, SERPINF2, SLC25A6, SMU1, SNRPD1, SNRPG, SNU13, SPCS3, SPTBN1, SRRM1, STT3B, TAGLN2, TCP1, TGM3, TLN1, TM9SF3, TSN, TUBB4B, TXN, VCL, VCP, YWHAB, YWHAE, YWHAZ

Column: JCMM-28-e18400-s001.xlsx-PLK1-GN
Genes (280): ACTG2, ACTN1, AGR2, AHCY, AHNAK, AHSA1, AKR1A1, ALB, ALDH18A1, ALDOA, ALYREF, AMY1A, ANP32A, ANP32E, ANXA2, ANXA4, ANXA5, ANXA6, APOA1, APOD, APRT, ARF1, ARG1, ARHGDIA, ARPC2, ARPC4, ASXL3, ATP5F1A, ATP5F1B, BLOC1S3, BPIFB1, C3, C4B, CACYBP, CALML5, CAND1, CAPN1, CASP14, CAT, CCT4, CCT7, CCT8, CDC42, CFL1, CKB, CKMT1A, CLTC, CNBP, CNPY2, COL1A1, COL6A1, COPG1, CPS1, CS, CSTA, CTSD, CYCS, DCD, DDX39B, DHX9, DMBT1, DNAJB11, DSC1, DSG1, DSP, DYNC1H1, EEF1B2, EEF1G, EEF2, EIF2S1, EIF3E, EIF3M, EIF4B, EIF5, EIF5A, ENO1, ESD, ETF1, EZR, FABP5, FASN, FKBP1A, FKBP3, FLG, FLG2, FLNA, FSCN1, G3BP1, GAPDH, GFAP, GGCT, GLRX3, GMPS, GNAI2, GPI, GSDMA, H1-4, H2AC20, H2AC21, H2AZ2, H2BC18, H3C1, H3C15, H4C1, HBA1, HBB, HMGB1, HNRNPA1, HNRNPA2B1, HNRNPA3, HNRNPD, HNRNPF, HNRNPU, HNRNPUL1, HPRT1, HRNR, HSP90AA1, HSP90AB1, HSP90B1, HSPA1B, HSPA5, HSPA8, HSPB1, HSPD1, HSPE1, IGF2BP1, IPO5, JUP, KPLCE, KPNA2, KPRP, KRT1, KRT10, KRT13, KRT14, KRT16, KRT17, KRT2, KRT25, KRT3, KRT5, KRT6A, KRT6B, KRT7, KRT77, KRT78, KRT80, KRT9, LCN1, LDHA, LDHB, LGALS7, LMNA, LONP1, LSM5, LTF, LUM, LYZ, MACROH2A1, MDH2, MIF, MSN, MT-CO2, MTA2, MYH11, MYL6, MYL9, NCCRP1, NDUFS3, NDUFV1, NME1, NPM1, NUCLEOLIN, OLA1, PDIA3, PDIA6, PFN1, PGAM1, PGRMC1, PHB2, PHGDH, PIP, PKM, PLEC, POF1B, POSTN, PPA1, PPIA, PPP2R1B, PSMA6, PSMA7, PSMB1, PSMD2, PSME1, RAB10, RACK1, RAN, RAP1B, RELA, RHOA, RNH1, RPL11, RPL12, RPL15, RPL22, RPL23A, RPL24, RPL4, RPL5, RPL6, RPLP2, RPN2, RPS10, RPS14, RPS15, RPS16, RPS18, RPS19, RPS2, RPS24, RPS27A, RPS3, RPS3A, RPS4X, RPS5, RPS6, RPS7, RPS8, RPS9, S100A7, S100A8, S100A9, SARS1, SBSN, SCGB1D2, SDHA, SDHAF3, SEC23A, SEPTIN2, SERPINA12, SERPINB12, SERPINB3, SET, SFPQ, SKP1, SLC25A5, SMAD3, SMU1, SNRPG, SPCS3, SPTBN1, SREK1, SSR1, STMN1, STT3A, SYPL1, TAGLN2, TBCA, TCP1, TGM3, TPI1, TUBA1C, TUBB4B, TXN, TXNDC17, UBA1, UBE2N, UBTF, UPF1, VCL, VCP, VDAC2, VIM, YBX1, YWHAB, YWHAE, YWHAG, YWHAQ, YWHAZ, ZG16B
